Paper: PMC12145627
Source: Rummagene, which extracts columns of genes from supplementary tables. Genes are given as human symbols even where the study used another organism, and not in the table's order.

Column: 13045_2025_Article_1701.nxml-Table_2-Target
Genes (8): CD19, CD70, GPRC5D, MSLN, CD33, CD7, CD22, GPC3

Column: 13045_2025_Article_1701.nxml-Table_3-Target
Genes (11): CLEC12A, ERBB2, CD19, IL3RA, CD70, TACSTD2, CD7, TNFRSF17, KLRK1, NCAM1, CD5
